Paper: PMC9377584
Source: Rummagene, which extracts columns of genes from supplementary tables. Genes are given as human symbols even where the study used another organism, and not in the table's order.

Column: pone.0273032.s001.xlsx-Sheet2-Final_Bid
Caption: Database.(XLSX)  Click here for additional data file
Genes (7): CLIC1 BAG6 MSH5 WHR1 GPANK1 PRB3 C6orf47
